Paper: PMC10950948
Gene lists read by software from the paper's tables and supplementary files (Rummagene). Names were converted to human gene symbols, whatever the organism studied; row order is not kept.

Column: Table_6.docx-0-Gene
Genes (7): EGF, BRAF, AR, NRG1, EGFR, AXL, NRAS
